Source: Rummagene, which extracts columns of genes from supplementary tables. Genes are given as human symbols even where the study used another organism, and not in the table's order.

Genes (8): TIMP3, MMP14, MMP9, TIMP1, MMP12, MMP13, MMP2, GAPDH
Column: v1.xml-Table_1-Gene

Paper: PMC2863042
